Gene lists read by software from the paper's tables and supplementary files (Rummagene). Names were converted to human gene symbols, whatever the organism studied; row order is not kept.

Genes (11): ATP5PF, F10, F11, F12, F2, F3, F5, F7, F8, F9, MAMLD1
Column: ECAM2020-7854325.nxml--Common_factor; ECAM2020-7854325.nxml--Factor_variables
Caption: clustered to 5 final cluster centers. It can be seen from the ANOVA table (**Table 6**)  ANOVAMsF1F2F3F4F5F6F7F8F9F10F11F12F13F14F15F16F17F18F19

Paper: PMC7366224
